Source: Rummagene, which extracts columns of genes from supplementary tables. Genes are given as human symbols even where the study used another organism, and not in the table's order.

Genes (34): CACNA2D1 CACNA2D2 CACNA2D3 CACNA2D4 CEP41 CPM DOCK3 DOCK4 FAM50A FAM50B FOXP1 FOXP2 FOXP3 FOXP4 LRGUK LRRN1 LRRN2 LRRN3 MAPKAPK2 MAPKAPK3 MAPKAPK5 MEST NDUFAF3 PARP1 PARP2 PARP3 SLC35B4 TMEM243 WNK1 WNK2 WNK3 WNK4 WNT7A WNT7B
Column: Table_4.XLSX-Neigbouring_gene_families-Unnamed_3
Caption: The accession numbers and phylogenetic trees of the gene families represented are available in **Supplementary Table S4**  Accession numbers (ENSEMBL or NCBI) and nomenclature adopted for the neighboring gene families of the UCN2/UCN3 paralogon that were used for phylogenetic analysis (Supplementary Figure S6). Gene families were ordered as they appear in Figure 6  Click here for additional data file

Genes (13): EPB41 GAREM1 L3MBTL1 MECR MPV17 MYB PAK1IP1 RPA2 RPS21 SDR16C5 TRAT1 TRNAU1AP UCKL1
Column: Table_3.XLSX-Neigbouring_gene_families-Unnamed_1
Caption: The accession numbers and phylogenetic trees of the gene families represented are available in **Supplementary Table S3**  Accession numbers (ENSEMBL or NCBI) and nomenclature adopted for the neighboring gene families of the CRH1/CRH2/UCN1 paralogon that were used for phylogenetic analysis (Supplementary Figure S5). Gene families were ordered as they appear in Figure 5  Click here for additional data file

Genes (53): BLK BTD C6orf52 DLGAP1 DLGAP2 DLGAP3 DLGAP4 EPB41 EPB41L1 EPB41L2 EPB41L3 GAREM1 GAREM2 GATA1 GATA2 GATA3 GATA5 GATA6 HCK L3MBTL1 L3MBTL3 L3MBTL4 LCK LYN MECR MPV17 MYB MYBL1 MYBL2 NCOA1 NCOA2 NCOA3 PAK1IP1 RPA2 RPS21 SDR16C5 SLC30A2 SLC30A3 SLC30A8 STMN1 STMN2 STMN3 STMN4 TRIM54 TRIM55 TRIM63 TRNAU1AP UCKL1 VNN1 VNN2 XKR4 XKR6 XKR7
Column: Table_3.XLSX-Neigbouring_gene_families-Unnamed_3

Genes (6): GATA1 GATA2 GATA3 GATA4 GATA5 GATA6
Column: Table_3.XLSX-GATA-Unnamed_2

Paper: PMC7406891
